Paper: PMC7508862
Source: Rummagene, which extracts columns of genes from supplementary tables. Genes are given as human symbols even where the study used another organism, and not in the table's order.

Column: 41392_2020_246_MOESM1_ESM.docx-1-Table_S2_List_of_identified_genes_correlated_with_MAP17_in_at_least_25_of_the_analyzed_datasets
Caption: repair”, “Base excision repair”, and “Nucleotide excision repair” in sarcoma databases (Supplementary Data Table **S1**)  Supplementary Information
Genes (35): ABL1, ALKBH1, ALKBH2, APAF1, APEX1, ASF1A, ATR, BCCIP, BID, BLM, BRCA1, BRCA2, CCNB1, CCNB2, CCND1, CCND2, CCNE2, CCNG2, CDK1, CDK4, CDK7, CDKN2A, CETN2, CHAF1A, CHAF1B, CHEK1, CHEK2, CRY1, CSNK1E, CUL4B, DCLRE1A, DCLRE1B, DCLRE1C, DDB2, EEF1E1

Column: 41392_2020_246_MOESM1_ESM.docx-1-Table_S2_List_of_identified_genes_correlated_with_MAP17_in_at_least_25_of_the_analyzed_datasets_1
Caption: repair”, “Base excision repair”, and “Nucleotide excision repair” in sarcoma databases (Supplementary Data Table **S1**)  Supplementary Information
Genes (35): EI24, EPC2, ERCC1, ERCC3, ERCC8, EXO1, FANCB, FANCC, FANCG, FANCL, FANCM, FBH1, GORAB, GTF2H1, GTF2H3, GTF2H5, H2AX, HMGB1, HUS1, LIG1, MDC1, MDM4, MLH3, MNAT1, MRE11, MSH2, MSH6, NCOA6, NEIL3, NONO, NSMCE1, NSMCE2, NUDT1, OGG1, PARP1

Column: 41392_2020_246_MOESM1_ESM.docx-1-Table_S2_List_of_identified_genes_correlated_with_MAP17_in_at_least_25_of_the_analyzed_datasets_2
Caption: repair”, “Base excision repair”, and “Nucleotide excision repair” in sarcoma databases (Supplementary Data Table **S1**)  Supplementary Information
Genes (33): COP1, PCNA, PMS1, PMS2, POLB, POLD2, POLE, POLE2, POLE3, POLG2, POLH, PRKDC, PRPF19, PTTG1, RAD18, RAD21, RAD51, RAD51AP1, RAD51C, RAD52, RAD54L, RBM14, RECQL, RECQL4, RFC1, RFC2, RFC3, RPA1, RPA2, RPA3, RRM2, RUVBL2, SFPQ

Column: 41392_2020_246_MOESM1_ESM.docx-1-Table_S2_List_of_identified_genes_correlated_with_MAP17_in_at_least_25_of_the_analyzed_datasets_3
Caption: repair”, “Base excision repair”, and “Nucleotide excision repair” in sarcoma databases (Supplementary Data Table **S1**)  Supplementary Information
Genes (33): ATP23, BRIP1, CCNE1, CYCS, FANCF, FEN1, HMGB2, MLH1, PARP4, POLI, SHPRH, SMC1A, SMC3, SSRP1, SUMO1, SUPT16H, TDG, TDP1, TNFRSF10B, TOP2A, TOPBP1, TP53, TYMS, UBE2A, UBE2N, UBE2V2, UHRF1, UNG, USP1, XPA, XRCC1, XRCC4, XRCC5

Column: 41392_2020_246_MOESM1_ESM.docx-1-Table_S2_List_of_identified_genes_correlated_with_MAP17_in_at_least_25_of_the_analyzed_datasets_4
Caption: repair”, “Base excision repair”, and “Nucleotide excision repair” in sarcoma databases (Supplementary Data Table **S1**)  Supplementary Information
Genes (26): BBC3, BTG2, CCNB3, CCND3, CD82, CDKN1A, CIB1, ELN, ERCC6, FAS, GADD45B, MBD4, MDM2, MSH4, PARP3, PERP, PML, RPRM, SERPINB5, SESN1, SFN, THBS1, TNP1, TP53AIP1, UBE2B, XRCC2
